Paper: PMC5179238
Gene lists read by software from the paper's tables and supplementary files (Rummagene). Names were converted to human gene symbols, whatever the organism studied; row order is not kept.

Column: pone.0167437.s004.xlsx-S4_Table-Gene_symbol
Caption: is not included in our data set (Please find list of gene names in **S4 Table**)  List of gene names.Gene expression analysis on the Human Gene 1.0 ST Array was performed on ten paired punch biopsies from psoriatic patients. Probe IDs were converted into gene symbols using the hugene10sttranscriptcluster.db package.(XLSX)  Click here for additional data file
Genes (67): ACVR1B ACVR2A BMPR1A CCL13 CCL18 CCL19 CCL20 CCL21 CCL22 CCL28 CCL3 CCL5 CCL8 CCR1 CCR2 CCR4 CCR7 CSF1 CSF1R CSF2RB CSF3R CX3CR1 CXCL1 CXCL10 CXCL11 CXCL12 CXCL13 CXCL16 CXCL2 CXCL8 CXCL9 CXCR2 CXCR4 EDA2R EGFR FLT1 FLT3 GHR IL11RA IL12RB1 IL12RB2 IL13RA1 IL17A IL17RA IL18 IL1A IL20RB IL23A IL2RA IL2RG IL4R IL6 KIT LIFR MET OSM OSMR PDGFA PDGFB PDGFC PDGFRB PRLR TGFB1 TGFB2 TNFSF10 VEGFA XCR1

Column: pone.0167437.s002.xlsx-S2_Table-Unnamed_2
Caption: the genes from the list of 129 annotated, +/- 0.58 log fold changed genes (**S2 Table**)  +/- 0.58 log FC genes in the comparason of lesional psoriatic skin and psoriatic skin 4 days after adalimumab treatment and in the comparason of lesional psoriatic skin and psoriatic skin 14 days after adalimumab treatment.Gene expression analysis on the Human Gene 1.0 ST Array was performed on ten paired punch biopsies from psoriatic patients. Data processing and analysis was done in R version 3.1.2 (2014-10-31). Background correction and normalisation of the RMA were conducted with the Affy package and gene expression analysis was conducted with the Limma package. Probe IDs were converted into gene symbols using the hugene10sttranscriptcluster.db package. All DEGs were corrected for multiple testing by Benjamini-Hochberg adjustment and a selection by a cut-off on +/- 0.58-log fold change (logFC) (+/- 1.5 fold changes) irrespective of p-values was performed. 8 genes +/- 0.58 log FC regulated between lesional psoriatic skin and at day 4 after adalimumab treatment. 129 genes +/- 0.58 log FC regulated between lesional psoriatic skin and at day 14 after adalimumab treatment. Blue: significantly downregulated in lesinal psoriatic skin compared with 14 days after adalimumab treatoment. Red: significantly upregulated in lesional psoriatic skin compared with 14 days after adalimumab treatment. Black: nonsignificantly +/- 0.58 log FC genes.(XLSX)  Click here for additional data file
Genes (113): AADAC ACP7 ADAMDEC1 AKR1B10 ANGPTL4 ANKRD36C APOL1 AREG ASPN ATP12A C3orf52 CCL18 CCL19 CCL20 CCNB2 CD1A CD207 CD274 CDC6 CDHR1 CDK1 CEACAM5 CFB CHAC1 CLDN17 CLEC2A CXCL10 CXCL8 CXCL9 CYP24A1 DHRS9 DLGAP5 DSC2 EPGN FAM111B FCGBP FLG2 GAN GJB2 GJB6 GPX3 GSTA3 H2BC3 HBEGF HCAR3 HEPHL1 HYAL4 IFIT1 IGFL1 IL19 IL1A IL1B IL20 IL36A IL37 KLK13 KLK6 KPLCE KRT16 KRT2 KRT25 KRT27 KRT6B KRT75 KYNU LAMB4 LCE3C LCN2 LIPG LTF MELK MSMB MX2 NETO2 OASL OR5P2 PCLAF PI3 PLA2G2A PLA2G4D PLAT PLEK PNLIPRP3 PNP PRG4 PSAPL1 PTGS2 RHCG RRM2 RSAD2 S100A12 S100A7A SAMD9 SERPINA1 SERPINA12 SERPINB1 SLC46A2 SLC6A14 SPRR3 SRGN STEAP4 TCN1 TMEM116 TMPRSS11A TMPRSS11D TMPRSS4 TNIP3 TREM1 TSPAN8 UPP1 USP18 WFDC12 WNK1

Column: pone.0167437.s001.xlsx-S1_Table-GeneSymbol
Caption: enriched by the genes from the list of 1,610 +/- 0.58 log FC genes (**S1 Table**)  1,610 +/- 0.58 log FC genes in the comparason of untreated lesional and nonlesional psoriatic skin.Gene expression analysis on the Human Gene 1.0 ST Array was performed on ten paired punch biopsies from psoriatic patients. Data processing and analysis was done in R version 3.1.2 (2014-10-31). Background correction and normalisation of the RMA were conducted with the Affy package and gene expression analysis was conducted with the Limma package. Probe IDs were converted into gene symbols using the hugene10sttranscriptcluster.db package. All DEGs were corrected for multiple testing by Benjamini-Hochberg adjustment and a selection by a cut-off on +/- 0.58-log fold change (logFC) (+/- 1.5 fold changes) irrespective of p-values was performed. Blue: significantly downregulated in lesional psoriatic skin compared with nonlesional psoriatic skin. Red: significantly upregulated in lesional psoriatic skin compared with nonlesional skin. Black: nonsignificantly +/- 0.58 log FC genes.(XLSX)  Click here for additional data file
Genes (1473): A2ML1 AADAC AADACL3 AADAT AAMDC AASS ABCA10 ABCA12 ABCA5 ABCA6 ABCA8 ABCA9 ABCC1 ABCC9 ABCE1 ABCG4 ABHD6 ABI3BP ABLIM3 ABRACL ACACB ACADSB ACAT2 ACKR2 ACKR4 ACP5 ACP7 ACSBG1 ACSM3 ACSS3 ACTA2 ACTC1 ACTG2 ADAM23 ADAMDEC1 ADAMTSL1 ADAMTSL3 ADAP2 ADCY2 ADD3 ADGRA2 ADGRD1 ADGRF1 ADGRL2 ADGRL3 ADH1A ADH1B ADH1C ADH7 ADHFE1 ADIPOQ ADRB2 AFAP1L2 AFF1 AGO4 AGPAT5 AGTR1 AHNAK AHNAK2 AIM2 AKAP9 AKIRIN2 AKR1B10 AKT3 ALAS1 ALCAM ALDH1A3 ALDH1B1 ALDH3A2 ALDH7A1 ALDOC ALG13 ALOX12B ALYREF AMOT ANGPTL1 ANGPTL4 ANGPTL5 ANK2 ANKFN1 ANKH ANKRD18A ANKRD22 ANKRD36 ANKRD36C ANLN ANO1 ANO9 ANXA3 AOAH AOC3 AP1S3 APLF APOBEC3B APOD APOL1 APOL2 APOL6 AQP1 AQP9 AR AREG ARFGEF3 ARG1 ARG2 ARHGAP11A ARHGAP12 ARHGAP29 ARHGAP31 ARHGEF10 ARHGEF26 ARHGEF28 ARL5B ARPC3 ARSF ASAP2 ASF1B ASPA ASPM ASPN ATL1 ATL3 ATP10B ATP12A ATP13A5 ATP1B1 ATP2B4 ATP5MJ ATP6V0A4 ATP6V1C2 ATP6V1G1 ATXN7L1 AURKA AWAT1 AWAT2 AXL BBS2 BBS9 BCAR3 BCL2 BCL2A1 BCL6 BGN BHLHE41 BLM BLNK BMAL2 BNIP3 BOC BRCA2 BRIP1 BST2 BTBD16 BTBD8 BTC BUB1 BUB1B BZW1 C12orf56 C12orf75 C14orf132 C1QBP C1QTNF7 C3orf52 C5orf46 C7 C9orf152 CA6 CAB39L CABLES1 CACNA2D1 CACNB1 CACNB4 CADM3 CALHM5 CALML5 CAMK2N1 CARD18 CARD6 CARHSP1 CASP5 CASQ2 CATSPERB CCDC146 CCDC167 CCDC7 CCL18 CCL20 CCL5 CCNA2 CCNB1 CCNB2 CCND1 CCNE1 CCNE2 CCR7 CCT2 CCT3 CCT5 CD177 CD1A CD207 CD226 CD24 CD274 CD34 CD36 CD3D CD3G CD48 CD53 CD69 CD80 CD96 CD99 CDC14A CDC20 CDC25B CDC45 CDC6 CDCA2 CDH12 CDH19 CDH3 CDHR1 CDK1 CDK14 CDKN1A CDKN3 CDNF CDON CEACAM5 CEACAM7 CEMIP CENPE CENPF CENPK CENPN CEP126 CEP55 CEP68 CERS3 CERS6 CES4A CFAP44 CFB CFD CFH CFL2 CFLAR CGAS CGNL1 CH25H CHAC1 CHAC2 CHEK1 CHI3L2 CHL1 CHP2 CHPT1 CHRDL1 CHRNA5 CHRNA9 CIB2 CILP CKAP2L CKAP4 CKS2 CLCA2 CLDN1 CLDN16 CLDN17 CLDN8 CLEC12B CLEC2A CLEC3A CLEC7A CLU CMC2 CMKLR2 CMPK2 CMYA5 CNDP2 CNFN CNKSR2 CNN1 CNNM4 COBL COCH COL12A1 COX6B1 COX7B COXFA4L3 CP CPA4 CPE CPED1 CPQ CPXM1 CRABP2 CRAT CRCT1 CREBRF CRIP2 CRISP3 CRY2 CRYAB CRYZL1 CSF2RA CSPG4 CSRP1 CST6 CST7 CSTA CSTB CSTPP1 CTLA4 CTNNBIP1 CTPS1 CTPS2 CTSB CTSC CTSG CTSL CTSV CWH43 CXCL1 CXCL10 CXCL11 CXCL13 CXCL8 CXCL9 CXCR2 CXCR4 CYB5R2 CYB5R3 CYBRD1 CYCS CYP24A1 CYP2J2 CYP39A1 CYP3A5 CYP4B1 CYP4F12 CYP4F22 CYP4F8 CYP51A1 CYRIB CYSRT1 DCD DCLK1 DCT DCUN1D3 DDAH1 DDIAS DDR2 DDX21 DDX60 DDX60L DEFB1 DENND4C DEPDC1 DEPDC1B DES DGAT2L6 DHFR DHRS9 DIO2 DIXDC1 DKK2 DLC1 DLG2 DLGAP5 DMD DNAJB11 DNASE1L3 DNER DNM1 DNMBP DPT DPYSL2 DPYSL3 DSC2 DSG2 DSG3 DST DTL DTX3L DUSP1 DUSP14 DUSP6 DYNLL1 DYNLRB1 DYNLT1 ECM2 ECT2 EDIL3 EFEMP1 EFEMP2 EFHC1 EFHC2 EFNB2 EHF EIF2AK2 EIF4A3 EIF4E3 EIF6 ELAPOR1 ELAPOR2 ELF3 ELL3 ELOC ELOVL3 EMCN EMX2 ENDOU ENO1 ENPP1 ENPP5 ENTPD7 ENTREP1 EPB41L4B EPCAM EPGN EPHA2 EPHB2 EPHX2 EPHX3 EPN3 EPPK1 EPSTI1 ERBB4 EREG ERO1A ERVMER34-1 ESCO2 ESRRG ESYT3 ETNK2 ETV4 EXO1 EXPH5 EZH1 F10 F2R F3 FABP3 FADS2 FAM111B FAM13A FAM162A FAM171B FAM180A FAM234B FAM43A FANCI FAR2 FAT4 FAXDC2 FBLN1 FBLN5 FBXO32 FBXO45 FBXO48 FBXO6 FBXW7 FCGBP FCGR2A FCGR3A FCHSD1 FDPS FERMT1 FERMT2 FGD4 FGFBP1 FGFBP2 FGFR1 FHL1 FIBIN FILIP1L FLG FLG2 FLNC FLRT3 FLVCR2 FMN1 FMNL2 FMO1 FMO5 FN1 FNBP1L FOS FOXE1 FOXM1 FOXP2 FPR1 FPR2 FSCN1 FURIN FUT2 FUT3 FYB1 FZD5 GABARAPL1 GABBR1 GABRA4 GABRP GAL GALNT13 GALNT15 GALNT16 GALNT6 GAN GART GATA3 GBA1 GBA2 GBP3 GBP4 GBP5 GBP6 GCH1 GCNT4 GDA GDPD2 GDPD3 GEN1 GFRA1 GGH GINS1 GINS2 GINS3 GIPC2 GJB2 GJB4 GJB6 GK3 GLCCI1 GLDN GLI3 GLT1D1 GLTP GM2A GMFG GNA15 GOT1 GOT2 GPC3 GPR12 GPR15 GPR155 GPR15LG GPR174 GPR183 GPR65 GPR87 GPX2 GPX3 GRHL3 GRIP1 GSN GSTA3 GSTM5 GTF3C6 GXYLT2 GZMB GZMK H1-1 H1-5 H2AC15 H2AC4 H2AZ1 H2BC14 H2BC3 H3C1 H3C11 H3C2 H3C7 H3C8 H4C13 H4C14 H4C15 H4C4 H6PD HAL HBEGF HCAR2 HCAR3 HDAC1 HELLS HEPHL1 HERC5 HERC6 HIF1A HIGD1A HILPDA HK2 HLF HMBS HMGCS1 HMGCS2 HMMR HMOX1 HMOX2 HNRNPU HOMER1 HPGD HPGDS HPSE HRH2 HS3ST6 HSD11B1 HSD17B13 HSD3B1 HSPA2 HSPD1 HSPH1 HYAL4 ICOS ID1 ID4 IDH3A IDO1 IDS IFI27 IFI35 IFI44 IFI44L IFI6 IFIH1 IFIT1 IFIT2 IFIT3 IFIT5 IFITM3 IFNGR1 IGF1R IGFBP5 IGFL1 IGFL2 IGFL4 IGIP IGSF10 IL11RA IL17RE IL18 IL19 IL1A IL1B IL1RN IL20 IL33 IL34 IL36A IL36G IL36RN IL37 IL4R IL7R INA INPP5A IRAK2 IRAK3 IRF8 ISG15 ISLR ISM1 ITGA11 ITGA8 ITGB3 ITGBL1 ITM2A ITPR2 ITPR3 ITPRID2 IVL JAML JCHAIN KANSL1L KAT6B KATNAL1 KCNJ15 KCNJ2 KCNMB4 KCNT2 KIAA1328 KIF11 KIF14 KIF18A KIF20A KIF20B KIF21A KIF23 KIF2C KIT KLF12 KLF8 KLHDC1 KLK1 KLK10 KLK13 KLK6 KLK9 KMT2A KMT2C KNL1 KPLCE KPNA2 KRT15 KRT16 KRT2 KRT31 KRT6A KRT6B KRT73 KRT75 KRT77 KRT79 KRT9 KY KYNU L3MBTL4 LAMA4 LAMB4 LAMP3 LAP3 LCE1A LCE1C LCE3A LCE3C LCE3D LCE3E LCE5A LCN2 LDHB LDLR LENG8 LGALS3BP LGI3 LGR5 LHFPL6 LIFR LIPA LIPG LMNB2 LMO3 LMOD1 LONRF1 LOX LPAR1 LPP LRFN5 LRG1 LRIG1 LRP4 LRP8 LRRC17 LRRC59 LRRC8C LRRN1 LTBP4 LTF LUZP2 LVRN LY96 LYAR LYN LYPD6B LYVE1 LYZ MAD2L1 MAGI1 MAMDC2 MAML2 MAP1A MAP1B MAPRE3 MAPT MATN2 MBOAT1 MCC MCM10 MCM6 MCOLN3 ME1 MEGF9 MELK MERTK METTL15 METTL24 MFAP4 MFAP5 MGP MICU3 MITF MKI67 MLKL MLXIP MME MMP1 MMP12 MMP16 MMP28 MMP7 MOSPD1 MOXD1 MPDZ MPHOSPH6 MPZL2 MREG MRGPRX2 MRPL21 MRPL32 MRPL36 MRPL46 MRPS12 MRPS15 MS4A1 MS4A2 MSMB MSRB1 MSRB3 MTF1 MTMR11 MTURN MUC1 MUC7 MX1 MX2 MXD1 MXRA5 MYADM MYBL2 MYD88 MYH11 MYH14 MYL9 MYLK MYO1B MYO5C MYOCD N4BP2L1 NAA15 NAA50 NAALADL2 NAB1 NABP1 NAMPT NAPEPLD NBEA NCALD NCAPG NCAPH NDC80 NDNF NDRG4 NDUFA2 NDUFB3 NECTIN3 NEGR1 NEK11 NEO1 NETO2 NEU2 NEXN NFE2L3 NFIB NFIX NIPAL4 NLRP2 NLRX1 NMI NMNAT3 NOCT NOD2 NOP16 NOS2 NOSTRIN NOVA1 NPY1R NR1D1 NR3C2 NRIP1 NRN1 NSRP1 NT5C2 NT5C3A NT5E NTRK2 NUDT5 NUF2 NUPR1 NUSAP1 NYNRIN OAS1 OAS2 OAS3 OASL OCA2 OGN OLFM2 OLFML1 OLFML3 OMD OPHN1 OR5P2 OR5P3 OSR2 OTUB2 OTUD1 OVCH2 OXGR1 P2RX1 P2RX7 P2RY10 P2RY14 P4HB PAK1IP1 PAK3 PALMD PAM PAMR1 PANX1 PARD3 PARD3B PARP12 PARP14 PARP9 PARPBP PBK PCDHB13 PCDHB16 PCDHB3 PCDHB4 PCLAF PCNA PCOLCE2 PCP4 PCP4L1 PCSK2 PDE4DIP PDGFC PDGFD PDGFRL PDK4 PDLIM3 PDSS1 PDZD2 PDZK1IP1 PEAK1 PECR PER2 PER3 PFKFB2 PGBD5 PGD PGLYRP3 PGLYRP4 PGM2 PGM5 PHF3 PHYH PHYHD1 PI15 PI16 PI3 PIEZO2 PIGW PIK3C2G PIP PIP4P2 PITPNC1 PLA2G2A PLA2G2F PLA2G3 PLA2G4D PLA2G4E PLA2R1 PLAC8 PLAGL1 PLAT PLBD1 PLCB1 PLCB4 PLCD1 PLCXD1 PLEK PLEKHA1 PLEKHH1 PLEKHH2 PLGRKT PLK1 PLLP PLN PLP1 PLPP3 PLRG1 PLSCR1 PLXNA2 PLXNA3 PM20D1 PMP22 PNLIPRP3 PNO1 PNP PNPLA3 PNPT1 PODN POLB POLE2 POLI POLR3G PON2 PON3 POR POSTN PPARD PPARGC1A PPIF PPIL1 PPIL6 PRC1 PRDM1 PRELID1 PRELP PREX2 PRG4 PRKAA2 PRKAB2 PRKCQ PRKD1 PRKG2 PRKN PRLR PRR11 PRRG4 PRSS2 PRSS22 PRSS27 PRSS3 PRUNE2 PSAPL1 PSAT1 PSD3 PSMA3 PSMA4 PSMA5 PSMB3 PSMB5 PSMC4 PSMD14 PSME3 PSMG1 PSPH PTCH1 PTGIS PTGS2 PTPN14 PTPN20 PTPN21 PTPN22 PTPN3 PTPRC PTPRM PTTG1 PYGL QSOX1 RAB31 RAB38 RAB3B RAD51AP1 RAET1E RAI14 RAN RAPGEFL1 RASGRP1 RBMS2 RBMS3 RCAN2 RDH12 RECK RELN REN RETREG1 RFESD RFTN2 RFX2 RFX3 RGMB RGS1 RGS20 RGS7BP RHCG RHOBTB3 RHOH RHPN2 RIGI RND1 RND3 RNF180 RORA RORC RPL22L1 RPL26L1 RPP40 RRM2 RRP36 RSAD2 RTP4 RUNX1T1 RUVBL1 RXRA S100A12 S100A14 S100A16 S100A2 S100A7 S100A7A S100A8 S100A9 S100P SAA2 SACK1A SAMD4A SAMD9 SAMD9L SAMHD1 SAT1 SCARA5 SCD SCEL SCGB1D2 SCGB2A2 SCNN1G SDC2 SDR9C7 SEC23B SEC61G SEL1L3 SELE SELL SEMA3D SEMA3E SEMA4G SEMA7A SENP7 SERPINA1 SERPINA12 SERPINA3 SERPINB1 SERPINB13 SERPINB4 SERPINB7 SERPINB9 SFXN1 SGCE SGCG SGO1 SGO2 SHFL SHOC1 SIK1 SIK2 SIPA1L2 SKA2 SKA3 SLAMF6 SLAMF7 SLC12A2 SLC14A1 SLC15A1 SLC16A1 SLC16A6 SLC18A2 SLC18B1 SLC22A15 SLC23A2 SLC25A27 SLC25A33 SLC26A2 SLC26A4 SLC26A9 SLC27A2 SLC27A4 SLC28A3 SLC29A1 SLC2A9 SLC39A6 SLC43A1 SLC45A4 SLC46A2 SLC4A5 SLC5A1 SLC60A1 SLC6A14 SLC7A1 SLC7A11 SLC7A5 SLC8A1 SLC9A2 SLCO3A1 SLCO4C1 SLIT2 SLIT3 SLITRK6 SLPI SMOX SMPD3 SMURF2 SNRPD1 SNRPG SNTB1 SNX10 SOAT1 SORBS1 SORBS2 SOX5 SOX6 SP110 SP140L SPAG5 SPATA6 SPINK7 SPOCK1 SPRR1A SPRR1B SPRR2A SPRR2B SPRR2D SPRR2E SPRR2F SPRR3 SPRR4 SPRY1 SPTBN1 SPTLC2 SPTSSA SQLE SQOR SRD5A3 SRGAP1 SRGN SRPRB SRPX2 SRXN1 SSBP2 SSPN ST6GALNAC1 ST8SIA4 STAC2 STARD4 STARD9 STAT1 STAT3 STC1 STEAP1B STEAP4 STIL STK17A STK32A STMN1 STOML2 STRIP2 STXBP6 SUB1 SUCLG1 SUCO SULT2B1 SUN1 SUSD2 SUSD4 SVEP1 SVIP SYNE1 SYNE2 SYNPO2 TACC2 TAF13 TAP2 TARS1 TAS2R19 TAS2R3 TAS2R4 TBC1D19 TBX15 TBX18 TCEA3 TCF7L2 TCN1 TCTN2 TDP2 TENM1 TET1 TFAP2B TFPI TFRC TG TGFA TGFBI TGFBR3 TGM1 TGM3 THEM5 THRA THRSP TICRR TIGAR TIMM17A TIMM8B TIMP3 TIMP4 TK1 TLCD3A TLL1 TLR2 TMC5 TMEM116 TMEM165 TMEM171 TMEM255A TMEM40 TMEM43 TMEM45B TMEM47 TMEM54 TMEM86A TMPRSS11A TMPRSS11D TMPRSS4 TNC TNFRSF19 TNFRSF21 TNFRSF9 TNIP3 TNS1 TNS2 TOM1L2 TOP1 TOP2A TPM1 TPM2 TPPP TPPP3 TPT1 TPX2 TRAK2 TRANK1 TREM1 TRIM14 TRIM2 TRIM21 TRIM22 TRMT112 TRPC1 TRPM6 TRPV3 TRUB2 TSC22D3 TSHZ2 TSPAN7 TSPAN8 TSPYL5 TST TTC28 TTC39A TTK TTLL7 TUBA1C TUBB2A TUBB6 TUFT1 TUT4 TWF1 TXNDC17 TXNIP TXNRD1 TYMP TYMS UBA6 UBE2L6 UBE2NL UBE2T UBN2 UCHL3 UGCG UGT3A2 UNC93A UPK1A UPP1 UQCRFS1 UQCRQ USP18 USP54 UST UTRN VAMP2 VCP VGLL3 VIT VNN1 VNN2 VSIG10L VSNL1 VWA5A WARS1 WDR47 WDR53 WDR72 WDSUB1 WEE1 WIF1 WNK1 WNT2B WNT5A WNT7B XAF1 XDH XPNPEP2 YARS1 ZBTB16 ZBTB20 ZC2HC1A ZC3H6 ZDHHC13 ZDHHC21 ZDHHC9 ZEB1 ZEB2 ZFAND2A ZFHX4 ZFP36L1 ZFPM2 ZIC1 ZKSCAN8 ZMAT1 ZNF107 ZNF138 ZNF160 ZNF248 ZNF253 ZNF345 ZNF347 ZNF383 ZNF385D ZNF429 ZNF441 ZNF461 ZNF487 ZNF493 ZNF506 ZNF521 ZNF528 ZNF566 ZNF577 ZNF585A ZNF615 ZNF626 ZNF652 ZNF682 ZNF704 ZNF706 ZNF717 ZNF721 ZNF737 ZNF808 ZNF83 ZNF84 ZNF841 ZNF844 ZNF880 ZNF91 ZNF93 ZWILCH

Column: pone.0167437.s003.xlsx-S3_Table-GeneSymbol
Caption: showed that all genes involved were significantly differentially expressed in this contrast as well (**S3 Table**)  Genes involved in Cytokine-cytokine receptor pathway.Gene expression analysis on the Human Gene 1.0 ST Array was performed on ten paired punch biopsies from psoriatic patients. Data processing and analysis was done in R version 3.1.2 (2014-10-31). Background correction and normalisation of the RMA were conducted with the Affy package and gene expression analysis was conducted with the Limma package. Probe IDs were converted into gene symbols using the hugene10sttranscriptcluster.db package. All DEGs were corrected for multiple testing by Benjamini-Hochberg adjustment and a selection by a cut-off on +/- 0.58-log fold change (logFC) (+/- 1.5 fold changes) irrespective of p-values was performed. 10 significantly upregulated genes in lesional psoriatic skin compared with 14 days genes—all involved in the Cytokine-cytokine receptor pathway.(XLSX)  Click here for additional data file
Genes (10): CCL18 CCL19 CCL20 CXCL10 CXCL8 CXCL9 IL19 IL1A IL1B IL20
